Paper: PMC11379675
Source: Rummagene, which extracts columns of genes from supplementary tables. Genes are given as human symbols even where the study used another organism, and not in the table's order.

Column: main.nxml-Table_1-Protein_Name
Genes (19): PGK1, VIM, CFL1, FABP5, EEF1A1, AIP, FSCN1, PEA15, ATP5PD, GSTP1, PURB, MDH1, GSTM1, SAG, HNRNPF, ENO1, MACROH2A1, THRAP3, GAPDH

Column: mmc2.xlsx-Site_quant_Normalized-Unnamed_4
Genes (714): WDR12, BTF3L4, UNC45A, KPNA3, RPA1, ADPRS, EIF4A3, BRD4, SYNJ1, RPL14, RNF113A, PRAF2, SAP30BP, SLC16A1, H2BC18, RBM26, TCF15, PUF60, EIF3B, MBD3, C9orf78, SRBD1, IDH1, MTA2, CWF19L1, SH3GL1, SUMO3, EPS15L1, GALM, DCPS, MADD, NFIA, ZBTB7A, PSMB3, TOMM70, MACROH2A1, NOL4, UBE2M, CDC42, FUBP1, CROCC, NIPBL, ARL3, STIP1, PLRG1, DKC1, ACIN1, HDAC2, AP3M1, MECP2, AGL, AGO1, PABPN1L, ZNF385B, WDR77, ELAVL1, ZMIZ1, ACTB, PGK1, PSMA1, PHF23, FKBP4, H1-0, EPB41L3, CALB1, CXXC5, HNRNPM, RTF1, ILKAP, PRR12, PPP1R14A, INTS4, NEBL, FUS, LSM6, BSG, RPS6KA5, CRMP1, CHMP4B, AKAP12, C1orf174, SRSF3, FBLL1, SNX12, SNTB1, PGD, SOD1, DSTN, PPP2R2A, ALYREF, DPF2, COPS4, SNRPG, RHOD, NFYA, SMAP1, DARS1, PGM1, MAP1B, PFKP, CRNKL1, GOT2, C5orf24, VPS25, ZNF609, MDH1, YTHDC1, TRIR, YLPM1, HDAC5, PDAP1, ZNF521, PRP4K, SLC2A1, LYPLAL1, SMARCA5, VIRMA, MAGOH, HBS1L, THOC2, NUDT21, MSH2, BASP1, SRSF5, AMPH, LARP7, MAP2K6, CORO1C, DPYSL3, CFDP1, CALM2, SS18, NFIX, TERF2IP, PRKAR2A, PSPC1, ZMAT2, RPL13, SART3, CRX, HNRNPU, EPB41L1, FSCN1, TCOF1, CYB5R3, PHF6, BIN1, CIC, XPO5, DNAJC6, METTL16, H3-3B, DDAH2, PRKRIP1, KHSRP, TOP1, ANP32E, PSMB2, TUBA1B, AAMDC, ZNF512, ATP5F1A, ELOA, GTF2E1, PSMA3, PPP1R8, PFDN2, MYBBP1A, SNCA, USP7, SLC32A1, MBD2, RPL30, H1-1, SRSF6, DHX9, FABP5, SYNM, WDR44, CSRP1, CNRIP1, ZNF207, PDS5A, CTBP2, EDF1, PTBP2, ALDOC, ATP6V1B2, HKDC1, CREB1, PHC3, PPP1CB, TSLIG2, KHDRBS2, DDX17, TCF20, ATXN2L, CCT4, EIF4H, PTBP1, PYGL, CHTOP, MAP1LC3A, HNRNPA3, CD2BP2, SRRM1, TALDO1, RAC1, ZMYND8, PCBP1, SUCLA2, PPME1, WBP4, GATAD2B, H1-10, MAP1A, PTPN11, ALDH7A1, GPRIN1, NSFL1C, BCAT1, SCAF4, CKB, TBCA, MAP3K5, PRPF3, CNN3, PPIL4, VSX2, FARSB, SAE1, ILF3, MACROH2A2, VARS1, BSN, KBTBD2, STMN1, GOT1, PSMD12, CTCF, EZR, CBX5, EEF1G, ADD1, QARS1, PPP2R5D, KIAA1143, ATF1, C1orf35, NUP153, EFNA1, TPPP, NCAM1, PSMC2, SVBP, H1-2, HNRNPLL, PSMA6, PPID, NUCLEOLIN, WDR33, MAP4K4, PHC2, AK1, SPAG7, SEC24B, GTF2E2, SF3A3, LMNB1, TRIM33, CIAPIN1, FARSA, PPP4R3A, GIPC1, CENPV, CLTA, PPP2R5C, PCP2, NCOR2, STAG1, HPS3, PPWD1, RBM10, CPPED1, TKT, KIF26B, SF3A1, SH3GL2, INA, CAPZA2, MTCL2, XRCC4, NME2, RPL24, DDX5, CYFIP1, CPSF1, P4HB, HDGFL2, SNAP25, ZNF385A, ZNF512B, PRDX1, IK, ZFR, CCT8, HMGB2, NEDD8, CCDC6, THRAP3, RCOR1, RPL23A, ECPAS, PHF5A, YWHAZ, FAIM, SYN1, HDAC6, TRA2B, CWC15, CBLL1, CA2, ARPC2, HSPA4L, HDAC1, SMARCC2, MTA1, GPS2, SAFB, BAZ1B, SRSF4, RCC2, CAB39, RTRAF, ARF6, PDS5B, GTF2F1, GTF2I, UCHL1, SUB1, PDCD5, RPS6KA1, SPRY2, MAP2K4, NAP1L4, CTTN, PPIG, SCN2A, HDGF, RBM14, ACSF3, MYEF2, XAB2, ATP6V1C1, MAP4, NUDT9, SAP130, EIF4E, PKM, LDB1, UBE2K, RBM17, LARS1, EIF4G3, TES, ZNF148, PRCC, ESD, ADISSP, DEK, PRPF19, RBM25, WAC, PSME3, PRPF38A, WDR82, CDKN2AIP, HSP90AA1, VTA1, RAI1, APEX1, EEF1B2, ZNF532, AKAP8L, SNRPD2, MAD1L1, PRMT5, CDC37, NHP2, PRDX6, HSP90AB1, RPS14, ACLY, RLBP1, U2SURP, TOM1L2, SYMPK, ERCC1, GPATCH8, PDIA3, DDX39B, TPPP3, NCOA2, SLC6A11, SART1, H2AZ1, SEPTIN11, MAPRE3, MEF2D, LANCL1, PFKL, ZNF787, SLC37A4, CLTB, ARL14EP, ST3GAL1, UBE2V1, UBXN1, CDKN1B, GTF3C4, SKP1, SNRPA1, CHERP, GSK3A, NCBP2, TBCB, HMBS, CBX1, TARDBP, DIDO1, GPATCH11, CNP, PRPF31, MFAP1, RSF1, SF3B1, CEND1, NCOA6, CRABP1, TRAPPC10, VCP, GATAD2A, CTNNA1, CFL1, GDAP1, VAC14, TUBA4A, PSMC1, PSMD4, HNRNPA0, YWHAB, PACSIN1, DPYSL4, ANK2, ACBD7, RYBP, TPR, RSBN1L, S100A11, SNRPB2, BRD3, CFAP20, MYH9, SRRT, TSLIG3B, SERBP1, CDYL, EPB41, SMNDC1, PCBP4, ZC3H4, EEA1, CSDC2, GMFB, MSN, ADNP, GCN1, SNRPA, MLLT1, HNRNPL, LASP1, SNX2, ZBTB38, DNM1L, ATP6V1A, HMGN1, CCT3, FKBP3, PGAM1, RSBN1, TMOD2, PAPOLA, C11orf58, HMOX2, ARRB1, NECAP1, HNRNPDL, CAPZB, ACSS2, THYN1, KIF20B, STAT3, POLR3B, LDAH, DNAJC8, ZNF219, GPI, UBE2I, HNRNPR, PEA15, DR1, GFM1, CHMP1A, NUMA1, PDC, KHDRBS1, AKR1A1, RPL6, RANBP3, RPS23, POLDIP3, RIMS3, ISOC1, PRDX5, AKAP8, ATOX1, MBD1, CHMP5, RNF168, DPYSL2, GLYR1, RSRC2, ZMYM2, HDGFL3, TAGLN3, VIM, TAGLN2, ARCN1, ATP5F1B, CZIB, TOP2B, NUCKS1, MDH2, SLC27A4, WIZ, RALY, PCBP2, DDX46, NOLC1, SIN3A, TLK2, RCC1, RNMT, FBL, CHMP2A, ZC3H14, RPS25, SF1, APRT, DCLK1, NAPG, HNRNPF, RBM15, XRCC1, CDK7, NUP98, NANS, PAK2, MLLT6, THOP1, AP2A1, LIG3, HNRNPA2B1, TRA2A, PRDX2, ARHGAP35, PDLIM3, PPA1, HSPA8, HNRNPAB, HNRNPD, PPIL2, RBP1, HK2, STXBP1, INIP, LMNA, HSPA4, PFKM, CRIPT, PSIP1, YWHAG, U2AF2, AIP, ATP5PD, TXNDC17, PAFAH1B1, DYNC1LI2, CDC5L, GSK3B, VAPB, SPTBN1, TCEA1, CLASRP, METTL3, ARRB2, CALB2, SPTAN1, MIF, NPEPPS, SNCB, ZEB2, PHIP, AP2A2, TERF2, GTF3C2, DHX15, UPF1, CPSF3, ZNF687, WRNIP1, EXOC8, ASXL3, SLC25A5, EP400, GLUL, RBM22, SRSF11, SUGP2, DDX42, ATP2A2, BCLAF1, RPS3A, MARS1, CS, AHCY, SLC27A1, SRSF1, EEF2, SLC4A1AP, FBF1, SLC27A6, FKBP5, ZC3H18, FHL1, NOP58, PQBP1, ABHD10, ZRANB2, DHX16, PURB, HMGN3, MSRA, VEZF1, CHD5, DDX1, PPP1R11, TCERG1, C15orf40, RPL3, HADHA, KDM3B, CCAR2, HMGA1, RIDA, UBE2V2, SSB, GSTP1, COIL, SUDS3, EPB41L2, SBDS, PSMA7, XPO7, AMER2, SRCIN1, GSTM1, SF3A2, DYNC1LI1, EIF3L, SMC1A, CCT6A, SNW1, SNRNP40, CMTR1, ZNF462, ZC3HC1, PARK7, PCBP3, SMC3, SMARCD1, PHF10, RHOA, GSTM3, CSRP2, ATRX, FAM169A, SLC12A5, C19orf53, ARL6IP5, SYAP1, CMAS, CASZ1, CCT5, NCOR1, HMGB1, SNCG, OLA1, AKR7L, PPP1R10, CRYM, ARF1, RDH12, HABP4

Column: mmc3.xlsx-FDMvsNC-Gene_name
Genes (78): MECP2, HMGB1, TCOF1, PUF60, NUCLEOLIN, PGD, FARSB, UCHL1, CHERP, SUB1, FBF1, CA2, SLC16A1, NCAM1, EIF4H, U2SURP, SYN1, SAFB, GSTM1, FAM169A, NAP1L4, CHMP5, AIP, TPPP, CNRIP1, TOP2B, LASP1, CFL1, RBM25, PGK1, PEA15, PSMC2, RTRAF, HMGB2, PYGL, RNMT, CFDP1, SF3A2, TALDO1, CDKN2AIP, NUP98, MACROH2A1, RSF1, SUGP2, BCLAF1, PGAM1, KHSRP, HDAC6, HDGF, ATP6V1B2, ATP5PD, DKC1, HDGFL3, CCT6A, ACIN1, HNRNPA2B1, HNRNPL, VIM, GSTP1, PRMT5, THRAP3, STMN1, DDX42, TERF2IP, HNRNPF, FABP5, NEDD8, FSCN1, PSIP1, DR1, GIPC1, EIF3L, CTTN, MDH1, PURB, PHC2, IDH1, PPP4R3A

Column: mmc3.xlsx-CTvsNC-Gene_name
Genes (57): GOT1, TES, FBF1, ATP5PD, HSP90AA1, PPP4R3A, U2SURP, HDAC6, CHMP4B, MECP2, SLC27A6, ALDOC, NUCKS1, NANS, FARSB, H3-3B, GOT2, CA2, TOP2B, PRDX2, GSTP1, PGM1, TALDO1, WRNIP1, HNRNPU, USP7, RBM17, SMARCA5, ARL6IP5, CFL1, HNRNPL, CCT6A, RPL14, VAC14, SNRPB2, AP2A2, U2AF2, CFDP1, CD2BP2, VIM, SNCB, GMFB, C1orf35, CALB2, TAGLN3, GSTM3, SF3A1, ZRANB2, MACROH2A1, ATP5F1B, DHX9, STMN1, PKM, MAGOH, MDH1, MAP1A, PUF60

Column: mmc3.xlsx-FDMvsCT-Gene_name
Genes (122): TCOF1, PPP2R5D, CA2, BASP1, HNRNPL, PRPF38A, GSTP1, XPO5, GIPC1, PEA15, NUCLEOLIN, TERF2, ALDOC, FAIM, H3-3B, PUF60, KHSRP, SAE1, SNCG, RBM25, PSMC2, CNRIP1, MECP2, RBM22, DR1, CTTN, PKM, GSTM1, ATP6V1B2, FKBP5, PPME1, HSP90AA1, TRIR, TOP2B, NUP98, RTRAF, CWC15, PHC2, ALYREF, PYGL, DDX17, PRMT5, SF3B1, HMGB1, MDH1, GATAD2A, NOP58, CFL1, SNRPB2, GTF3C4, FABP5, GATAD2B, DDX42, SLC16A1, SF3A1, U2AF2, TES, PURB, PCBP1, DDX39B, AKR1A1, SAP30BP, METTL16, SRRM1, WDR12, SYN1, ACIN1, RNMT, MTA2, CENPV, SRSF4, ATP5PD, MAP2K4, PSIP1, HNRNPA3, VIM, RHOA, TALDO1, SAFB, SF3A2, CD2BP2, HNRNPA2B1, H1-2, PCBP3, DYNC1LI1, THRAP3, LASP1, BCLAF1, PTBP2, NANS, CHMP4B, AIP, PRDX1, PGK1, SLC25A5, HDGF, ZRANB2, CFDP1, TERF2IP, FARSB, H1-0, RBM15, NEDD8, DARS1, PPP1R11, HNRNPF, RHOD, U2SURP, HADHA, CCT5, SLC4A1AP, AP2A2, UCHL1, H2AZ1, SUGP2, HDAC6, DHX9, RBM17, CDKN2AIP, EPB41L2, ZFR, NUCKS1

Column: mmc5.xlsx-Regulated_KEGG_Pathway-Gene_name
Genes (21): CHMP5, GSTM1, TCOF1, MACROH2A1, DKC1, GSTP1, ACIN1, PGD, IDH1, PPP4R3A, PYGL, ATP6V1B2, NUP98, ATP5PD, CA2, MDH1, PGK1, PGAM1, TALDO1, HMGB1, HDAC6
